Paper: PMC3430368
Gene lists read by software from the paper's tables and supplementary files (Rummagene). Names were converted to human gene symbols, whatever the organism studied; row order is not kept.

Column: NIHMS397913-supplement-2.xlsx-Protein_Center_Report-Gene
Caption: unique proteins (26% average sequence coverage at an estimated 1% false discovery rate (FDR)2 (**Supplementary Table 1**)
Genes (950): PYCR2, KIF3C, HP1BP3, GPI, RAVER1, PSMD10, NAA50, DARS1, DCAF13, HSPA5, RPS5, SRFBP1, SDHA, KIF5B, SRSF5, MRPL18, PRDX3, H2BC21, NIT2, PPP2R1A, RPL14, NNT, SEC61B, IDH3G, PNPT1, EIF2S2, POTEI, SRSF3, PICALM, SETD4, H2BC12, GMPS, CHCHD3, UBTF, SNU13, UHRF1, P4HA2, RPSA, GLUD2, SRSF6, POLDIP2, LPP, GDA, ARL8B, RPL7L1, MSI2, NNMT, HSPE1, UBB, LYPLA1, KYNU, PHB2, MSI1, GALE, VRK1, MATR3, H4C8, UBA52, BLVRA, TMED10, HELLS, EPB41L1, PDIA4, XRCC6, TRIM29, FYTTD1, RPA2, FH, FKBP8, KAT5, NDUFAF2, CENPV, HSD17B4, NDC80, SERPINB5, CIT, CGGBP1, SNRPD3, PGAM1, TOR1AIP1, PPP5C, DDX1, RPS7, RPS13, BRPF3, CYCS, GATD1, HMGA1, SPATS2L, SF3A1, RBM10, NUCLEOLIN, PABPN1, H2AC20, ATP5F1C, TPI1, PARP1, TMCO1, RPL6, PLRG1, NONO, HNRNPR, RAB21, NOP58, HSP90AA1, HNRNPA1L2, H2AZ1, RPS27A, PNN, RRP7A, H3C7, EIF5A2, DKC1, RPL7, PHF6, UBA1, HSD17B10, PCYOX1, PSMA1, NUCKS1, COXFA4, GPS1, MICOS10, HMGB1, UBC, H1-10, PAGR1, TSR1, ARL8A, GLOD4, H1-5, DNAJA1, VAPB, FKBP4, HMGN2, MRPS5, TMEM126A, GTF2I, EXOSC1, MDH1, HSDL2, DNMT1, PCNP, MCM4, TMED7, RAB14, PRDX1, TRA2A, TAGLN2, TERF2, DHFR, TAPBP, RPS3A, DNM2, RPL26, CLEC2D, SHMT2, C1QBP, TMEM237, NR3C1, PSMB6, RPS23, ACTG2, ATP5MC2, RPL23, TRIM28, FEN1, RPP30, DDX39A, H2AC25, DDX39B, RAB1B, ANXA2, RPL7A, RPS14, MRPS23, LIMA1, HNRNPA0, S100A6, FDXR, ANP32B, RPS16, ABHD14B, NUP107, GRHPR, ECHS1, RPL29, CLPB, KDM1A, HNRNPU, SSBP1, VMA22, GNL3, H1-4, THRAP3, POLDIP3, H2BC11, H4C15, ALDOA, MRPS25, PCMT1, MEAF6, RPS11, RPL13A, HDGF, LONP1, SAMHD1, MAGOH, SUB1, NFS1, PSMB2, TOMM70, TUBA1C, NOL7, ECI1, RPL17, LRRC59, C18orf21, RAN, NOP56, BRIX1, RBM28, PTGES2, UQCRC1, HSDL1, KRT19, NUFIP2, PFKL, PPP1R8, SDF4, PPP1R10, GIMAP5, PRPF19, SNRPB, AARS1, PSMB4, TALDO1, PARK7, EXOC2, ILF3, ACIN1, CCDC90B, SPAST, MMAB, FOLR1, DAP3, WDR12, LMNB2, DNAJC7, TOP1, IDH3B, IMMT, COMMD2, CDKN2AIP, AP1B1, CS, DPYSL2, XRCC5, TARDBP, CPT2, S100A4, NPLOC4, G3BP1, DBT, ASS1, COX7A2, RPL15, TMPO, H2BC26, AIMP1, DDX27, PIGS, RPL21, TIMM44, ADAR, DNTTIP2, DHCR24, SUZ12, TXNRD1, GPHN, HNRNPL, UBXN1, TUBA1B, RBMX, GOSR1, OPA1, RDX, C1GALT1, NDUFS8, PWWP2A, MAPRE1, RBM17, MCAM, FIP1L1, RPL18A, MYO1C, AIFM1, LMNA, FAM107B, PDIA6, PPOX, DDX3X, CFL2, SUN1, EXOSC6, WDR1, TRAP1, MTHFD1L, KIF2A, RNPS1, ARCN1, RPL12, PSMB8, LRRC41, RUVBL2, CHAT, PGAM5, PTRH1, NOLC1, HAT1, DDX23, AK2, BASP1, SART1, CCT2, KRR1, SFXN1, CAST, EIF3M, EIF4A3, SRP72, H2BC3, PPP1R2B, RBM34, GOLPH3, YBX1, NGDN, DEK, PDLIM1, EZR, RPL36AL, SHROOM2, RPS28, NKRF, YARS1, MRPL2, ADAM10, GOT2, GDI2, ACADVL, NDUFV3, HNRNPH1, SERBP1, PEX11B, NXF1, SOD2, HNRNPC, ALDH18A1, PGRMC1, SEC22B, TFIP11, PRKAR2A, NUP155, MTDH, TOR1AIP2, EIF4B, ENO1, SNRPA, FCF1, HDHD5, HNRNPA2B1, ATP5F1A, SFPQ, GATD3, HADHB, ERLIN1, MRM3, RAB7A, LMO7, ZMAT2, TRIR, HSPA1A, SLC25A4, DTYMK, MRPL3, PPIF, KRT1, HMGN4, RPL27A, ACTG1, LAP3, NTPCR, DPM1, PAK2, S100A11, RPL3, MTHFD1, API5, CCT8, SF3A2, RPS12, MOSPD2, ACOX1, NELFE, POLD3, IMPDH2, DNAJC19, CDK1, SUCLA2, IGF2BP1, BTF3, RAB13, DHX15, UBA2, NTMT1, SAR1B, SLC25A24, SUCLG1, VAPA, ABCF1, ACAA1, PGK1, GANAB, ZMYM3, TMEM43, MIDEAS, CCT6A, GSTK1, PRDX6, RPL18, DIABLO, MACROD1, MRPL11, RPLP0, ATP5PB, FSIP2, PMPCB, CSNK2B, CRYZ, CAND1, H3-5, H2BC18, RPS9, GIT2, KRT18, ATP2A2, SQOR, TFAM, SPTLC1, UMPS, POR, ACLY, EXOSC3, PHGDH, YAF2, SARNP, EEF1A2, PSMA2, GART, GPX8, HMGB3, PRPF3, CSNK2A2, RPL11, SUMO2, GATAD2B, H2AC19, HNRNPD, MACROH2A1, CIZ1, MRPL40, H2AX, IGF2BP3, YY1, CISD2, DDRGK1, CHMP4B, TRA2B, MRPL58, SIGMAR1, NSA2, ACTL6A, KPNB1, PGD, EXOC1, OGDHL, LPCAT1, ECH1, FSCN1, ACTC1, HADHA, CDC7, NOP2, DDX24, H2BC9, RPL10L, FAM120A, RPL23A, THEM6, ATP5PD, HCFC1, TUBA1A, CTNNA1, TP53RK, CFL1, HADH, PLOD1, CIRBP, PSMC1, FARSB, TKT, PPP1R2, RRP15, MRPS18A, PRDX5, UBE2L3, KRT17, EIF5, PSMC2, TUFM, VCL, ALDH3A2, H2BC15, CACYBP, EIF5A, H2AZ2, SDCBP, CYB5R3, HSPD1, SRSF4, MAP4, LGALS3, RUVBL1, UBE2J1, TOR1A, AHCY, LUC7L3, UTP15, LDHA, HSPA4, RPS6, H2AC7, DAZAP1, ATP5ME, PUM3, NDUFA8, HTATIP2, CYB5R1, ATAD3A, NIFK, HYOU1, RPF2, DNAJA3, VCP, DDX18, ESD, H1-1, DDX42, RBM14, APEX1, STOM, SSR4, CUL4A, RPN1, TFRC, CHCHD4, PGM1, WDR82, H2BC14, ACAT1, HSPA8, SSRP1, CNBP, GLYR1, SAP30, PPHLN1, RBMXL1, SLC30A1, PPIA, CARS2, SLC41A3, PCBP1, LSG1, SMC3, MTX2, PHAX, NAMPT, PGLS, PTGES, ALG13, TMEM109, PKM, ACTA1, XPO1, RPL19, RAB12, SRSF2, FUBP3, H2BC1, ORC1, RPL5, RAE1, PAICS, LIG3, PIKFYVE, ZNF207, PSMA6, RAB5C, RPS10, RSL24D1, FHL1, RAB10, DLST, H2AC12, DHX40, SOD1, GATAD2A, SLC25A3, RPS15, ZMPSTE24, GTF2F1, IDH3A, RCOR1, ETFA, H3C13, HNRNPDL, RPS3, H2AJ, PSMA7, SRSF7, NUDT15, H3-3B, KARS1, EIF2S1, TUBG1, NQO1, GOLM2, ANP32A, PDS5A, ILF2, ME2, ENSA, TUBA3C, CPS1, RBM39, AHCYL1, TSN, HNRNPCL1, APRT, PNO1, EIF2S3, CAP1, WDR36, XRCC1, VIM, HACL2, HNRNPA1, MRPL9, MDH2, PDLIM5, OXCT1, RPS4X, CHTOP, G3BP2, BACC1, MRRF, UTP18, CLINT1, SNW1, MRPS7, SERPINH1, H2AC1, SMARCD1, CPNE1, RPL28, ALYREF, NDUFB9, RAB8A, G6PD, H2AC11, DECR1, CALD1, DDX47, RPS4Y2, KRT7, RPL22, ALMS1, METAP2, ATP5F1B, RSL1D1, SAP30L, NDUFA9, ALDH9A1, ZC3H11A, METAP1, APEH, GAPDH, CSRP1, RPL8, ETFB, MTHFD2, RPL4, SORD, SLC25A22, GNL2, MTA2, MTCH2, EDNRB, EFTUD2, MAT2A, CCDC86, SYF2, NPM1, WASF1, RPS8, SSR3, YBEY, HMGN3, HPDL, LIG1, RBM26, RPL10, FKBP3, DBNL, CHST14, TSLIG2, HSP90AB1, RPL35A, KRT10, ADSL, PDE12, H2BC13, SAP18, HNRNPA3, HSPA6, GALNT2, EMD, SF1, GPATCH4, DDX28, STRBP, PC, SNX2, H2BC5, HGS, CSNK2A1, EIF4A1, FKBP11, CBR4, PHB1, CLPX, WDR76, U2SURP, EEF2, BRD3OS, KRT8, RAB6A, SDF2L1, RANGAP1, HNRNPH3, HSPH1, CAPRIN1, LACTB, ATP5MG, PRPF31, H2BC12L, HSPA9, GRPEL1, DDX21, PSMB1, MSN, MRPL44, CCT7, YWHAE, PABPC4, MRPS31, RBM42, DDX5, H2AC6, ACAA2, RHOA, DDX17, RNPEP, EXOSC4, SCFD1, ANXA1, TMA16, IDH1, RCC2, HNRNPM, PAXX, ZNF326, RBM45, HMGN1, CYP51A1, FBL, HMGB2, FUS, H2AC4, ACOT1, GLUD1, SRSF1, SRP14, ACSL3, SLC3A2, RAB9A, CDYL, UQCRH, YBX3, TRIM25, PPP1R9A, AGK, PTMS, MCM6, MRPL15, RPS17, HBA2, CCDC32, EIF4A2, RPL35, CREM, PTMA, SAR1A, NHERF1, DHX9, SLC25A6, H2AC14, SYNCRIP, LIN54, UQCRC2, RPS2, LARP4, PA2G4, SMARCB1, H2BC17, UBXN8, RDH13, AGPS, MRPL22, NSUN2, SLC25A5, TARS1, RDH11, UBXN4, EIF2B4, RPL27, H2AC21, EMC3, FUBP1, LDHB, ACTB, TMED4, HSPB1, H1-2, HAX1, SEC62, EIF5AL1, HNRNPF, RTCB, TUBB, SUN2, SLX9, TSFM, EEF1A1, TMED5, PTBP1, CCT4, AK1, SNRPA1, CDC5L, SUPT16H, RPL37, DUT, RPL10A, HSP90B1, PDCD7, NRAS, PABPC1, EIF3D, PSMC3, ATAD3B, PSMB5, RPL24, EEF1G, CES5A, RPF1, PAF1, AKAP8L, H3-4, SAP30BP, RBM15, CDC73, PPIB, MRPS30, ALG5, SNRNP40, ALDH5A1, RPL22L1, CTTN, EBNA1BP2, RALY, EPHX1, PPP1CB, PSMC4, RPL9, UPF3B, PABPC3, SSR2, SDF2, MRPS18B, RPS25, SND1, MRPL13, HMG20B, SLC27A2, TRMT10C, SMARCA5, PDCD6, PDIA3, TCP1, RBM3, NUSAP1, ACTBL2, TXNDC5, PSMD1, COX5B, FARSA, CTBP2, LMAN1, ZC3H15, HNRNPK, TCEA1, RPL13, HNRNPAB, HMBOX1, MAN2A1, PRDX4, NUDT16, RACK1, TOMM40, PRC1, CDC42, ARHGAP1, PEBP1, RPL26L1, PSIP1, MCM3, LYAR, NDUFB10, ATP5PO
